Source: Rummagene, which extracts columns of genes from supplementary tables. Genes are given as human symbols even where the study used another organism, and not in the table's order.

Genes (130): PPP2R5E, RAB40C, SCAMP3, FAM228A, PCBP2, ETS1, SSX2IP, GOLGA4, GOLGA1, WDR72, BMPR2, FBXW2, RPAP1, MSH3, HEXIM1, MT-CO1, RAN, NHLRC3, FBXO21, CCNG1, PPP2R2A, NR6A1, MBD2, HUWE1, NRAS, USP38, CPEB4, MYC, MT-ND4, E2F5, UBR7, RP2, ERO1A, HMGA2, IL1A, ATG2B, THEM6, BCL2, RLF, MYO5A, STAT2, ASB1, SORT1, IRAK1BP1, EMILIN2, SMAD3, DNAJC28, MTUS1, HEPHL1, CTSA, CKAP2, RESF1, TMF1, C2orf69, FAM3C, HNRNPH1, PRPF8, SLC10A7, SMAD6, DUSP5, UBA1, TIMP3, WDR3, TLN1, TUT1, MIDN, TRAPPC10, SUOX, ARID3B, EFCAB14, PBX2, EMSY, E2F3, PRKCA, AMD1, CPOX, EIF5A2, ZNF597, FCHO2, MT-ND2, AKAP8, POFUT3, PRRC2A, GNS, PMAIP1, MT-ATP6, ZNF449, UNC5B, CCNQ, PFN1, ICAM1, PNRC2, GTPBP3, ZC3HAV1L, FLNA, H4C15, ATAD2, NCOA3, HAND1, MAP3K3, IPO5, RNMT, ASPNAT, H3C4, NCAPD2, ABHD17C, CIAO2A, PEBP1, MCF2L2, POM121, ARSJ, TCOF1, PTGR3, BAG6, TSG101, PTEN, MT-CO2, ZBTB5, WDR81, ATXN7, SELE, LDLR, NDST3, ATP2A2, RPS6KA3, GAPDH, CCNK, HRAS, COIL, FASN
Column: Table_1.xlsx-UP_miRNA_targeted_gene-Gene_Symbol
Caption: as genelist and submitted to the clusterprofiler for subsequent analysis. Please refer to the **Supplementary Table**  Click here for additional data file

Genes (30): SP1, MMP9, NCOA3, RMND5A, DDX6, VEGFA, XIAP, CCND2, RNF11, DNMT1, CCNA2, TGFB1, HMGB1, KCTD15, KDM6B, MYC, IGF1R, PHACTR2, PTEN, INSIG1, PIK3C2A, RHOBTB3, CDK6, TIAM1, IGFBP5, MMP2, PRKCE, BCL2, CCND1, PLEKHA2
Column: Table_1.xlsx-DN_miRNA_targeted_gene-Gene_Symbol
Caption: as genelist and submitted to the clusterprofiler for subsequent analysis. Please refer to the **Supplementary Table**  Click here for additional data file

Paper: PMC10356106
